Gene lists read by software from the paper's tables and supplementary files (Rummagene). Names were converted to human gene symbols, whatever the organism studied; row order is not kept.

Genes (8): HSPA1L RING1 HLA-DOB NOTCH4 TRIM27 HLA-DOA BAG6 LTA
Column: jcm-13-04681.nxml-Table_1-Gene

Genes (10): HLA-DOA TNFSF4 RING1 HLA-DOB CD28 HSPA1L LTA TRIM27 NOTCH4 BAG6
Column: jcm-13-04681.nxml-Table_3-Gene

Paper: PMC11354871
